Paper: PMC9409287
Source: Rummagene, which extracts columns of genes from supplementary tables. Genes are given as human symbols even where the study used another organism, and not in the table's order.

Column: ijms-23-09237.nxml--Unnamed_0
Caption: The most deregulated genes associated with inflammation are represented in **Table 2**  Most deregulated genes identified between AD-NT and CTR-NT and their suggested roles in ADGeneCXCL5CD1EIL12RB2IL18RAPLILRA6LILRB5HLA-DRB6TLR5
Genes (7): TLR5, LILRB5, CXCL5, LILRA6, IL12RB2, IL18RAP, CD1E
